Gene lists read by software from the paper's tables and supplementary files (Rummagene). Names were converted to human gene symbols, whatever the organism studied; row order is not kept.

Genes (37): BTLA CD160 CD200 CD200R1 CD244 CD27 CD274 CD276 CD28 CD40 CD44 CD48 CD70 CD80 CD86 CTLA4 HAVCR2 HHLA2 ICOS ICOSLG LAG3 LAIR1 LGALS9 NRP1 PDCD1 PDCD1LG2 TMIGD2 TNFRSF18 TNFRSF25 TNFRSF4 TNFRSF8 TNFRSF9 TNFSF14 TNFSF15 TNFSF18 TNFSF9 VTCN1
Column: main.nxml--Gene
Caption: = 0.852; and Rembrandt, r = 0.879 (Pearson r > 0.3, p < 0.05, **Table 1**)  The correlations between CD37 expression and the mRNA expression of immune checkpoint genes in diffuse gliomasrBTLACD160CD200CD200R1CD244CD27CD274CD276CD28CD40CD44CD48CD70CD80CD86CTLA4HAVCR2HHLA2ICOSICOSLGLAG3LAIR1LGALS9NRP1PDCD1PD-L2TMIGD2TNFRSF18TNFRSF25TNFRSF4TNFRSF8TNFRSF9TNFSF14TNFSF15TNFSF18TNFSF9VTCN1

Genes (253): ABI3 ADA2 ADAP2 ADORA3 AGTRAP AIF1 ALDH3B1 ALOX5 AOAH AP1B1 APBB1IP APOBEC3G APOBR APOC1 APOC2 ARAP1 ARHGAP15 ARHGAP25 ARHGAP30 ARHGAP45 ARHGAP9 ARHGDIB ARPC1B ARRB2 ASCL2 BATF BIN2 BTK C19orf38 C1QA C1QB C1QC C1orf162 C2 C3AR1 CALHM6 CAPG CARD11 CASP1 CCR1 CCR5 CCRL2 CD14 CD180 CD300A CD300C CD300LF CD33 CD37 CD4 CD40 CD48 CD53 CD68 CD74 CD86 CLEC7A CMTM7 CORO1A CPVL CREG1 CSF1R CSF2RA CSF3R CTSC CTSD CTSZ CXCL16 CYP27A1 CYTH4 DAB2 DEF6 DENND1C DENND2D DHRS3 DNASE2 DOCK2 DOK3 EBI3 EVI2B FAM78A FBP1 FCER1G FCGR1A FCGR3A FCGRT FERMT3 FOLR2 FPR3 FTL FUCA1 GAL3ST4 GAPT GAS6 GBGT1 GIMAP1 GIMAP4 GIMAP5 GLMP GM2A GNA15 GPR65 GPSM3 GPX1 GRN GSN GYPC HACD4 HAVCR2 HCK HCLS1 HLA-DMA HLA-DMB HLA-DOA HLA-DPA1 HLA-DPB1 HLA-E HPGDS HPSE IFI30 IGSF6 IL10RA IL16 IL18 IL2RG IL4I1 IRF5 ITGB2 KCNJ5 KCNQ1 LAIR1 LAPTM5 LAT2 LGALS9 LGMN LILRA2 LILRB2 LILRB4 LPAR5 LPAR6 LPXN LRMDA LRRC25 LST1 LY86 LY96 LYL1 MGST2 MNDA MS4A4A MS4A6A MVP NAGK NCF1 NCF4 NCKAP1L NFAM1 NINJ1 NPC2 NPL OLFML3 OSCAR P2RX4 PARVG PCED1B PDE6G PIK3R6 PILRA PLA2G15 PLAAT4 PLCB2 PLEK PLEKHO2 POLD4 PPM1M PRR13 PTAFR PTPN6 PYCARD RAB20 RAB32 RASAL3 RASGRP4 RGS10 RGS19 RHBDF2 RHOG RILPL2 RIN3 RIPK3 RNASE6 RNASET2 RNF130 RPS6KA1 S100A11 SAMSN1 SASH3 SCIMP SELPLG SERPINB1 SH3TC1 SIGLEC1 SIGLEC10 SIGLEC7 SIGLEC8 SIGLEC9 SLAMF8 SLC15A3 SLC29A3 SLC2A5 SLC35D2 SLC7A7 SLC8B1 SNX20 SP140 SPI1 SQOR ST14 STAC3 SYK SYNGR2 TBC1D10C TBXAS1 TFEC TGFB1 THEMIS2 TIPE2 TLR2 TLR7 TM6SF1 TMC8 TMEM109 TMEM119 TMEM140 TMEM273 TMEM52B TMEM86A TMSB4X TNFRSF14 TRAF3IP3 TREM2 TREML1 TYROBP UCP2 UNC93B1 UTS2 VAMP8 VAV1 VSIG4 WAS WDFY4 ZDHHC12 ZMYND15
Column: mmc2.xls-CGGA-gene
Caption: r > 0.6, p < 0.001 by Pearson correlation analysis in the four cohorts (**Table S1**)  Table S1. Genes significantly associated with CD37 in the four cohorts, related to Figure 5

Genes (300): ABHD15 ABI3 ADA2 ADAP2 ADPRH AIF1 ALOX5 ALOX5AP AOAH APBB1IP APOBR APOC1 APOC2 ARHGAP25 ARHGAP30 ARHGAP4 ARHGAP45 ARHGAP9 ARHGDIB ARPC1B ARRB2 AXL BATF BIN2 BLNK BTK C1QA C1QB C1QC C1orf162 C2 C3 C3AR1 CAPG CARD11 CASP1 CCDC69 CCR1 CCR5 CD14 CD300A CD300C CD300LF CD37 CD4 CD53 CD74 CD84 CD86 CEBPA CLEC7A CMTM7 CNPY3 CORO1A CREG1 CSF1R CSF2RA CSF2RB CSF3R CTSS CTSZ CXCL16 CYBA CYBB CYFIP1 CYTH4 CYTIP DEF6 DENND3 DHRS3 DNASE2 DOCK2 DOCK8 DOK1 DOK3 DRAM2 EBI3 EVI2B FAM78A FCER1G FCGR1A FCGR2A FCGR3A FCGRT FERMT3 FES FGD2 FGL2 FGR FMNL1 FOLR2 FPR1 FPR3 FUOM FXYD5 FYB1 GAA GAL3ST4 GAPT GBGT1 GIMAP1 GIMAP2 GIMAP4 GMFG GMIP GNA15 GPR34 GPR65 GPSM3 GPX1 GRN HAVCR2 HCK HCLS1 HCST HHEX HLA-DMA HLA-DMB HLA-DOA HLA-DPA1 HLA-DPB1 HLA-DQB1 HLA-DRB1 HPGDS HPSE IGSF6 IKZF1 IL10RA IL13RA1 IL17RA IL18 IL2RG IL4R INPP5D IRF5 IRF8 ITGAL ITGAM ITGAX ITGB2 KCNK13 KCNQ1 LAIR1 LAPTM5 LAT2 LCP1 LCP2 LGALS9 LHFPL2 LILRA2 LILRB1 LILRB2 LILRB4 LPAR5 LPCAT2 LPXN LRRC25 LST1 LY86 LYL1 LYN MAF MAN2B1 MFSD1 MGAT1 MGAT4A MGST2 MILR1 MKNK1 MNDA MS4A4A MS4A6A MS4A7 MSR1 MYO1F NAGA NAGK NCF2 NCF4 NCKAP1L NFAM1 NINJ1 NPC2 OLFML3 OLR1 OSCAR OSTF1 OTULINL P2RX4 PARVG PCED1B PIK3AP1 PIK3R5 PILRA PLA2G15 PLCB2 PLD4 PLEK PLEKHO2 PLXDC2 POU2F2 PPM1M PRAM1 PRKCD PSMB10 PTAFR PTPN18 PTPN6 PTPRC PYCARD RAC2 RAP1A RASAL3 RCSD1 RGS10 RGS18 RGS19 RHBDF2 RHOG RILPL2 RIN3 RNASE6 RNASET2 RNF135 RNF166 RPS6KA1 SAMSN1 SASH3 SCAMP2 SCIMP SCIN SCPEP1 SELPLG SERPINB1 SH3TC1 SHKBP1 SHMT1 SIGLEC10 SIGLEC14 SIGLEC7 SIGLEC8 SIGLEC9 SIPA1 SIRPB2 SLA SLAMF8 SLC11A1 SLC15A3 SLC29A3 SLC2A5 SLC37A2 SLC7A7 SLC8B1 SLCO2B1 SMCO4 SOAT1 SPI1 SQOR ST14 STAC3 STAT5A STXBP2 SUSD3 SYK SYNGR2 SYTL3 TBXAS1 TCIRG1 TGFB1 THEMIS2 TIPE2 TLR1 TLR2 TLR3 TLR5 TLR7 TLR8 TM6SF1 TMC8 TMEM106A TMEM119 TMEM156 TMEM86A TMIGD3 TNFRSF1B TNFSF12 TREM2 TREML1 TRPM2 TRPV2 TSPO TTC7A TYMP TYROBP UCP2 UNC93B1 VAMP8 VAV1 VSIG4 WAS
Column: mmc2.xls-TCGA-gene; mmc2.xls-GSE16011-gene
Caption: r > 0.6, p < 0.001 by Pearson correlation analysis in the four cohorts (**Table S1**)  Table S1. Genes significantly associated with CD37 in the four cohorts, related to Figure 5

Genes (31): ALOX5AP BCL2A1 C1QA C1QB C1QC C3 C5AR1 CAPG CASP1 CD14 CD74 CPVL CSTA FCER1G GPR34 HAMP HCLS1 ITGB2 LY96 MNDA MS4A4A MS4A6A OLR1 PLAAT4 PTGER4 RNF135 S100A11 SCIN TYROBP VAMP8 VSIG4
Column: mmc2.xls-Rembrandt-gene
Caption: r > 0.6, p < 0.001 by Pearson correlation analysis in the four cohorts (**Table S1**)  Table S1. Genes significantly associated with CD37 in the four cohorts, related to Figure 5

Paper: PMC8564053
